Paper: PMC4786718
Source: Rummagene, which extracts columns of genes from supplementary tables. Genes are given as human symbols even where the study used another organism, and not in the table's order.

Column: 10.1074_M115.700930_jbc.M115.700930-3.xlsx-All_A549_experiments-Gene_names
Caption: Supplemental Data
Genes (242): ABCF2, ACAA2, ACACA, ACADVL, ACAT1, ACO2, ACOT9, ACTN4, AHCY, AHNAK, AKR1B1, AKR1B10, AKR1C2, ALDH18A1, ALDH1A1, ALDH2, ALDH3A1, ALDOA, ANXA1, ASPRV1, ATP5F1A, ATP5F1B, ATP5PB, ATXN2L, BASP1, BLMH, BLVRB, C1QBP, C1orf35, CAD, CALML5, CAPZB, CASP14, CAT, CAV1, CCT3, CCT4, CCT5, CCT8, CKAP4, CRK, CS, CSRP1, CYC1, DCD, DDX1, DDX42, DHX15, DNAJA1, DSC1, DSC3, DSG1, DSP, ECH1, ECHS1, EEF1G, EEF2, EIF4A1, ENO1, EPHX1, EPPK1, ERGIC2, ERP44, ETFA, ETHE1, FADS2, FKBP11, FLG, FLG2, FLNA, G6PD, GANAB, GAPDH, GFM1, GFPT1, GLS, GPI, GRPEL1, GSDMA, GSR, H4C1, HADHA, HADHB, HAL, HNRNPA1, HNRNPA2B1, HNRNPF, HRNR, HSD17B10, HSD17B12, HSP90AA1, HSP90AB1, HSPA1A, HSPA8, HSPA9, HSPB1, HSPD1, HSPE1, IARS2, IDE, JUP, KPRP, KRT1, KRT10, KRT14, KRT16, KRT2, KRT23, KRT31, KRT4, KRT5, KRT6A, KRT7, KRT77, KRT78, KRT8, KRT80, KRT84, KRT9, KYNU, LDHA, LDHB, LGALS7, LMNA, LRPPRC, LRRC59, MCCC1, MCCC2, MDH2, ME1, MRTFB, MYH14, NONO, NQO1, NUCLEOLIN, P4HB, PC, PCCA, PCCB, PDHB, PFN1, PGD, PGK1, PHB1, PHB2, PKM, PKP1, PNPT1, POF1B, PPIA, PPP1R10, PRDX1, PRDX3, PRDX5, PRP4K, PRPF40A, PYCR1, PYCR2, RAB10, RAB13, RAB14, RAB18, RAB1A, RAB1B, RAB21, RAB3B, RAB3D, RAB8A, RAB8B, RACK1, RAN, RBM25, RP9, RPL10A, RPL13, RPL15, RPL17, RPL18, RPL21, RPL22L1, RPL23, RPL23A, RPL27A, RPL3, RPL31, RPL36, RPL36A, RPL37A, RPL38, RPL5, RPL8, RPLP2, RPS13, RPS15, RPS15A, RPS18, RPS23, RPS24, RPS27, RPS3A, RPS8, RTN4, S100A7, S100A8, S100A9, SBSN, SERBP1, SERPINB12, SERPINB3, SERPINB5, SFPQ, SFXN1, SHMT2, SLC25A1, SLC25A3, SLC25A5, SLC30A7, SLC3A2, SLC7A5, SQOR, SUCLG1, TCP1, TECR, TGM1, TGM3, TJP1, TKT, TOMM7, TOP1, TRAP1, TSFM, TST, TUBA4A, TUFM, TXN, UGDH, UQCRC1, UQCRC2, VCP, VIM, WDR1, YARS2

Column: 10.1074_M115.700930_jbc.M115.700930-3.xlsx-SAP-TAP-Unnamed_3
Caption: Supplemental Data
Genes (121): ACAA2, ACACA, ACADVL, ACAT1, ACO2, AKR1B1, AKR1B10, AKR1C2, ALDH18A1, ALDH1A1, ALDH2, ALDH3A1, ALDOA, ANXA1, ATP5F1A, ATP5F1B, BASP1, C1QBP, CCT8, CRK, CS, CYC1, ECH1, EEF2, EIF4A1, ENO1, ERGIC2, ERP44, ETFA, ETHE1, FKBP11, FLNA, G6PD, GAPDH, GFM1, GLS, GRPEL1, H4C1, HADHA, HADHB, HNRNPA1, HNRNPA2B1, HRNR, HSD17B10, HSD17B12, HSP90AA1, HSP90AB1, HSPA1A, HSPA8, HSPA9, HSPB1, HSPD1, HSPE1, IARS2, KRT1, KRT10, KRT14, KRT16, KRT2, KRT5, KRT6B, KRT7, KRT8, KRT9, LDHA, LDHB, LRPPRC, MCCC1, MCCC2, MDH2, MRTFB, NQO1, PC, PCCA, PCCB, PDHB, PFN1, PGD, PGK1, PHB1, PHB2, PKM, PNPT1, PPIA, PRDX1, PRDX3, PRDX5, PYCR1, RAB10, RAB14, RAB1A, RAB1B, RAB8A, RAN, RPL22L1, RPL23, RPL31, RPL38, RTN4, SERBP1, SFXN1, SHMT2, SLC25A1, SLC25A3, SLC25A5, SLC7A5, SQOR, SUCLG1, TECR, TKT, TOMM7, TOP1, TRAP1, TSFM, TST, TUFM, UGDH, UQCRC1, UQCRC2, VIM, YARS2

Column: 10.1074_M115.700930_jbc.M115.700930-3.xlsx-Lysis_buffers-Unnamed_3
Caption: Supplemental Data
Genes (109): ACAA2, ACACA, ACAT1, ACO2, ACOT9, ACTN4, AHCY, AKR1B1, AKR1B10, AKR1C2, ALDH1A1, ALDH2, ALDH3A1, ALDOA, ANXA1, BASP1, BLVRB, CKAP4, CSN1S1, CSRP1, CYC1, DHX15, DNAJA1, DSC1, EEF1G, ENO1, ETFA, FLG2, G6PD, GANAB, GAPDH, GLS, GPI, GSR, HRNR, HSP90AA1, HSP90AB1, HSPA1A, HSPA8, HSPA9, HSPB1, HSPD1, HSPE1, IARS2, IDE, JUP, KRT1, KRT10, KRT14, KRT16, KRT2, KRT5, KRT6B, KRT9, KYNU, LDHA, LDHB, MCCC1, MCCC2, MDH2, NQO1, P4HB, PC, PCCA, PCCB, PFN1, PGD, PKM, PPIA, PRDX1, PRDX3, PRDX5, PYCR1, RAB10, RAB14, RAB1A, RAB1B, RAB8A, RACK1, RAN, RPL13, RPL15, RPL17, RPL18, RPL21, RPL23A, RPL27A, RPL3, RPL36, RPL5, RPL8, RPS13, RPS15, RPS15A, RPS18, RPS23, RPS24, RPS27, RPS8, SERBP1, SLC25A5, SLC30A7, SLC7A5, TKT, TOP1, TRAP1, TUFM, TXN, UGDH

Column: 10.1074_M115.700930_jbc.M115.700930-3.xlsx-CH2O-Unnamed_3
Caption: Supplemental Data
Genes (101): ABCF2, ACACA, ACADVL, ACAT1, ACOT9, AKR1B10, AKR1C2, ALDH1A1, ALDH2, ANXA1, ATXN2L, BASP1, C1orf35, CAD, CCT3, CCT4, CCT5, CCT8, CKAP4, CYC1, DHX15, ENO1, ERGIC2, ERP44, ETFA, FADS2, FLNA, G6PD, GAPDH, GFPT1, GLS, HADHA, HNRNPF, HRNR, HSP90AA1, HSPA1A, HSPA8, HSPA9, HSPD1, HSPE1, IARS2, KRT1, KRT10, KRT14, KRT16, KRT2, KRT5, KRT6B, KRT9, LDHA, LDHB, LMNA, MCCC1, MCCC2, MDH2, NONO, NQO1, PC, PCCA, PCCB, PFN1, PGD, PGK1, PKM, PPP1R10, PRDX1, PRDX3, PRDX5, PRP4K, PRPF40A, RAB10, RAB14, RAB1A, RAB1B, RAB8A, RAN, RBM25, RP9, RPL17, RPL21, RPL23A, RPL27A, RPL31, RPL36A, RPL37A, RPS13, RPS15, RPS23, RPS27, RPS3A, SERBP1, SHMT2, SLC25A5, SLC7A5, TCP1, TOP1, TUBA4A, TUFM, UGDH, UQCRC1, UQCRC2

Column: 10.1074_M115.700930_jbc.M115.700930-3.xlsx-Crosslinkers-Unnamed_3
Caption: Supplemental Data
Genes (80): ABCF2, ACAA2, ACACA, ACAT1, ACOT9, AKR1B10, AKR1C2, ALDH18A1, ALDH1A1, ANXA1, ATXN2L, C1QBP, CAV1, CCT3, CCT8, CKAP4, CSN1S1, CSN2, DCD, DSG1, ENO1, ERP44, ETFA, FLNA, G6PD, GAPDH, GFM1, GFPT1, GLS, HADHA, HNRNPF, HRNR, HSPA1A, HSPA8, HSPA9, HSPD1, HSPE1, IARS2, KRT1, KRT10, KRT14, KRT16, KRT2, KRT5, KRT6B, KRT9, LDHB, LRRC59, MCCC1, MCCC2, MDH2, NONO, NQO1, PC, PCCA, PCCB, PFN1, PKM, PPP1R10, PRDX1, PRDX3, RAB10, RAB14, RAB1A, RAB1B, RAB8A, RPL23A, RPL27A, RPS13, RPS15A, RPS23, RPS27, RPS3A, SLC25A5, TCP1, TJP1, TRAP1, TUFM, UGDH, UQCRC2

Column: 10.1074_M115.700930_jbc.M115.700930-3.xlsx-LidA-Unnamed_3
Caption: Supplemental Data
Genes (56): ACACA, AKR1B10, AKR1C2, ALDH1A1, ANXA1, CSN1S1, CYC1, ENO1, EPHX1, FLG2, G6PD, GAPDH, GLS, HRNR, HSPA1A, HSPA8, HSPA9, HSPD1, HSPE1, IARS2, KRT1, KRT10, KRT14, KRT16, KRT2, KRT5, KRT6B, KRT9, LDHB, LRRC59, MCCC1, MCCC2, MDH2, NQO1, PC, PCCB, PGD, PKM, PRDX1, PRDX3, RAB10, RAB13, RAB14, RAB18, RAB1A, RAB1B, RAB3B, RAB3D, RAB8A, RAB8B, RPL23, SLC25A5, TOP1, TUFM, TXN, UGDH

Column: 10.1074_M115.700930_jbc.M115.700930-3.xlsx-THP-1-Unnamed_3
Caption: Supplemental Data
Genes (170): AARS2, ACAA2, ACACA, ACADM, ACADVL, ACAT1, ACO2, ACTR2, ACTR3, AHNAK, ALDOA, ANXA1, APOBR, ARHGDIB, ARPC1B, ARPC2, ARPC3, ATP5F1A, ATP5F1B, ATP5F1C, ATP5PB, ATP5PD, ATP5PO, ATP6V1A, ATP6V1E1, C1QBP, CAP1, CAPG, CAPZA1, CAPZB, CCT2, CCT3, CCT4, CCT5, CCT6A, CCT7, CCT8, CFL1, CLIC1, CORO1A, CORO1B, COX5B, CPT2, CS, CTPS1, CYC1, DCD, DECR1, DGLUCY, DLD, DLST, DPYSL2, ECH1, EEF2, EFHD2, ENO1, ETFA, ETHE1, FABP5, FERMT3, FH, FSCN1, GAPDH, GATD3, GFM1, GLS, GRPEL1, GSN, HADH, HADHA, HADHB, HCLS1, HDHD5, HMGCL, HRNR, HSD17B10, HSD17B12, HSP90AA1, HSP90AB1, HSPA8, HSPA9, HSPB1, HSPD1, HSPE1, IARS2, IDH2, IQGAP1, KRT1, KRT10, KRT14, KRT16, KRT2, KRT5, KRT9, LAP3, LCP1, LDHA, LDHB, LONP1, LRPPRC, MCCC1, MCCC2, MDH2, ME2, MSN, MYH9, NASP, NCF4, NDUFS3, NNT, NUCLEOLIN, NUDT2, OXCT1, PAICS, PC, PCCA, PCCB, PDHB, PFN1, PGD, PGK1, PKM, PLIN3, PMPCA, PMPCB, PNP, PNPT1, PPA2, PPIA, PRDX1, PRDX3, PRDX5, PSMA5, PYCR2, RAB1A, RAN, RPL22, RPL23, RPL38, RTN4, S100A11, S100A4, S100A9, SDHA, SHMT2, SLC25A1, SLC25A10, SLC25A24, SLC25A5, SQOR, SSBP1, STIP1, SUCLG1, SUCLG2, TAGLN2, TCP1, TIPRL, TPM3, TRAP1, TUBA4A, TUFM, UQCRC1, UQCRC2, VCP, VIM, WDR1, YWHAB, YWHAE, YWHAG, YWHAZ
